Gene lists read by software from the paper's tables and supplementary files (Rummagene). Names were converted to human gene symbols, whatever the organism studied; row order is not kept.

Genes (46): H3C1 DBH SOD1 MAP2K1 MT2A DLD UBE2D1 PDHA1 ULK2 COX11 CD274 SCO2 UBE2D4 MT-CO2 CCL8 LIPT1 MT-CO1 PDE3B PDK1 SCO1 ULK1 COA6 FDX1 MTF1 MT1A COX17 UBE2D3 ATP7B SLC25A3 UBE2D2 CCS CP SLC31A1 LIAS VEGFA PDHB TYR LOXL2 GLS AOC3 ATP7A ATOX1 DLAT CDKN2A MAP2K2 SLC31A2
Column: Table2.xlsx-Sheet1-Supplementary_Table_2_The_46_cuproptosis-related_genes_screened_from_available_literature

Genes (1470): PSMD8 DNAJC10 GMPR2 SRP72 CEP250 BORCS6 CLC AZU1 SLC5A3 RBKS ARNT RASAL2 ZNF302 HMGB2 SEC61G IRF2 ASXL1 CUL7 PSMA3 IL1RAPL2 MORC2 IRF5 NOC3L COPS8 PPA2 ITGAE ACR HECW1 TAX1BP1 PDZRN4 NOTCH2NLA CD164 ZNF430 ZNF606 PSMB6 ZNF710 NPTX1 RAB33B YIPF2 SLC18A2 CELSR2 PTGES DNPEP TAS2R1 CHMP2A C3orf18 MC2R MTMR12 ZNF440 CLEC3B BTNL2 SMPD1 ZCWPW1 RUFY1 DCTN4 NLE1 MTMR6 SLC25A37 FIP1L1 ASPM PDCD6IP ELAVL1 HOXB1 NPY1R PASK LRRFIP2 MYH7 CEP57 DHX8 HMG20B SULT1A2 GNAI1 ALMS1 MKNK1 BCAS2 PPIE ADM2 ACTN2 KLHL27 ITM2A COL4A2 GGA2 SLIT3 NXT2 TRPM6 MPDZ ALDH1A2 ATR CNNM1 MBNL2 BTN1A1 POLR1G MAGI2 MFAP3 MRPS7 GLS AP1G2 YES1 PAWR LAMA5 MC4R PRPF18 SH2D3A RNF14 PCDHGC3 KLRC1 POFUT1 NKX2-8 HLA-DQB1 BLMH AMMECR1 TRRAP SPP2 TNFRSF17 APH1B GNB3 RAF1 PRNP CEACAM4 BRD4 MGAT4C CBX6 UROD DTX3 CDC42SE1 PHF1 HOXA2 VCP BRIP1 INCENP EIF2B1 ROPN1B PRKD3 MRPL4 MINPP1 CDX2 MYH9 DCP1A ODR4 GNL3L BRD9 HMX1 VIPR1 SCN3A SRY NDUFV1 CAVIN3 RBM4B RECQL GTF2F2 POU3F2 USP9X LNPEP TSPAN15 FIBP REEP2 PPEF2 APOBEC1 SIGLEC6 TRAPPC6A DENND10 IQSEC2 BST2 TESC PSD4 IRX4 GNB5 GNB1 NXF1 KLKB1 TBC1D4 UBAP1 KPNA6 MLLT10 ZBTB40 COPS7A PAPPA ZBTB39 DIDO1 TM9SF2 COL21A1 DSC1 RARRES1 SNRPF ST13 POLI KIR2DS4 MAGEA11 MEF2C SGTA KCNG2 DCUN1D4 TSR1 RNF128 INVS TBC1D22A RAG1 ZMYM3 PIPOX NR4A2 CD55 ELOC MTNR1B PTBP2 SLC13A1 IL23A F11R ADD3 C6orf120 STRAP KATNA1 DDX25 GPR137 ADGRL3 PTGDS FTCD H2BC5 FUT7 ACTN1 PCDH9 PSIP1 U2AF1 PRKRA IDI1 ALS2CL CDC25C MPPE1 METRN ZNF444 BCHE LSM14B LRP6 CLPX JOSD1 ADCY9 CSH1 SPRR2B MCTS1 MAGED2 PHC1 PPARD SFTPD PTCD2 YY1 MLLT1 ADAM23 ADAMTS13 CRYZL1 CCL1 ZNF443 RPAP1 GPX5 PYCR3 RBM19 MKI67 COPS2 CINP NUDT9 PTPRG RAB13 HOXA7 MYO15A UFC1 NUCB2 ITGA10 BLVRA KLHL18 DDHD2 DDOST CHML GPR32 LILRB2 SSX1 DPYS TMED3 MUS81 HERPUD1 AGTPBP1 PGGT1B PTPRF PSMC5 SBNO1 PPCS PRF1 SNTG2 LEF1 EVPL UBE2V2 GYG2 IBTK FKBP1A DPEP3 EPM2A DLK1 JAKMIP2 SLC16A7 F2RL3 COG5 TCF7 XPA IVD RCN3 MCTP1 PSMD4 FLOT1 PTK7 TRIM52 FOSL1 MTR FBXO28 ALPK3 SMR3A PCDH1 PYGB RABGAP1L SUB1 HCFC2 USP20 ARHGEF15 MLANA ALG8 RPL39L DVL1 CIC CTRC SPCS1 SAR1A MYL1 ELAC1 B3GNT3 RBM3 CLCN7 BBS1 MPZ MYBPH CLCN1 DDX4 NPAS2 ITGAX SARM1 MAN2C1 TEF RBP1 FDPS ANAPC10 CABYR AOAH MSH2 RAB1A DHX16 RIOX2 POLR1F SPIN1 RPL10 LSAMP FGD2 H2AC14 PRKACA KLK12 CEBPE EIF2S1 CUEDC2 ASH1L NCOR1 DUSP1 NRG1 CES2 TLN1 DLD EBP OR7A17 SPMAP2 XRCC4 RPA3 NMD3 MEIS2 SMAD7 PANK4 LDHA MPPED1 EXTL3 COX7B TRIM2 POLR3F NCOA1 LIG3 RSPH14 PJA2 LUZP2 GOLT1B IFRD2 RBM7 COPZ2 MTAP NAP1L4 MRPL34 NARF SDAD1 SMARCA1 CYB5R1 KLHDC4 CALCOCO1 CGGBP1 SLC12A3 TAS2R16 RSU1 UNG MIS12 GAST NDUFS2 SSH1 ADRA2C NID2 DRD4 METTL2B MYL4 TMOD3 GET1 CNOT2 ACAT1 PLA2G1B LSM6 ALDH3A2 TNC GSTA1 HOOK2 LDHB LRRC47 NR6A1 CEP76 NTRK3 PDE6D SLC6A3 MARK2 PHF3 PDCL3 SMARCA5 LEMD3 NDOR1 CAMLG C11orf16 PQBP1 ASTE1 HSD17B8 TM2D1 SIX3 XRCC6 CRHR2 RANBP10 PARD6B BPGM TOR1B MAGOH BMP1 HYAL2 CREB3L1 ZNF652 PEX10 PTGES3 PRPS1 SGCD STARD8 DBF4B UBQLN4 PSORS1C2 SGCG FOXC1 CLNS1A CDC5L OAZ2 TP53BP1 WASHC4 MEP1A BUB1 FAH IDH3A ZDHHC6 MRPL13 LMAN2L CDC40 RAP2C RFXANK TMPO SLC49A3 CCNJ IL11 IFT74 GCKR CYP7B1 ZCCHC10 TUBGCP5 PELI1 TREM1 ZNF571 PSMD13 GUCY1A2 SHLD2 PMS1 CD1D ODF2 GPR143 BTAF1 TMEM43 SYNCRIP RASSF8 CYP51A1 SORBS2 ATOH1 KLRG1 ADGRE1 CEP15 MGAT1 IMPDH1 FERRY3 KCNA1 CPT2 VIL1 VPS13D RPL5 EPS8L3 ARHGAP10 CCL8 GJA8 GHSR USH2A YIPF5 HAT1 FUT8 ZNF384 HRH2 MYO1C PPARG NIPSNAP2 HERC1 CALM1 SOS1 SCG3 DNTTIP2 MSRB2 RALGPS2 AKAP10 TAS2R4 ERCC2 CDC25B UTRN SEC63 OMP NDUFS4 HACL2 ACTR6 TST RERE SLC39A4 PILRA EPOR TGM2 CEMIP2 MAPK4 RPL14 KIF13A SLC18A1 NOVA2 TIMM13 CRYBB3 ATP2C1 PLXDC1 PARP16 AADAC PEBP1 ELF3 RASGRP2 ZNF609 AKAP1 DMAC2L EXOC1 OTC H1-6 CAMK4 SMAD1 COL9A1 SEMA4G NOVA1 MBNL1 TFB1M TNPO1 RAB27A SNAPC5 REPIN1 NGRN CCDC198 PLAA CGRRF1 EGLN3 SUPV3L1 ZNF638 MPO GTF3C1 CXCL6 XKR8 VTI1B PSG5 DPP6 CCN1 NAGPA PLA2G2E SMPX KIR2DL3 GLRX2 RRM1 FAT2 ATP9A CEBPG DMXL1 BZW1 FRAT2 ARMC1 DDB2 POLG G6PC3 SMG6 MAPK13 GUCA2A SPRY4 KL TGFBRAP1 RAP1B RPL26L1 UBASH3A C4BPB CYRIB ACAD8 NLK IL10 ASRGL1 EPHX2 CREM FIS1 SETDB1 STX7 IL12B HYAL3 LSP1 RPSA SEC14L1 CAPN9 ABCE1 MTDH GREM2 SLC25A10 LSM1 TBCD DENND2A IL21 TLE1 KHDRBS1 ANGPTL3 SNRPD1 RAB11FIP3 SPAG5 DVL2 IPO8 SLC35D1 SLC31A1 ARHGEF7 PCNA IGFBP5 STATH MPG ATP10D HS6ST1 KIR2DL5A TP73 PACRG NMB MIA2 NONO UBE2Z ASB9 HACD3 PLAGL2 SSR3 CABIN1 POLR2K SLC16A6 GTF3A ATP8A2 CSNK1G1 MDH2 NUDT2 KIAA0753 SERPIND1 IL10RA CLGN MRPS28 ME2 ATP6V1G1 CEL GSTZ1 CIRBP ADAMTSL2 POT1 SMTN CTSW PBOV1 WDR3 AMIGO2 CTSH ADRA1D LIFR MCM4 DDX54 GFUS SLC29A2 NFYB E2F1 DRP2 FBXO4 CCS PDCD1 MRPS22 UGCG CZIB TBCA DIABLO APOBEC3C CABP2 CD2BP2 ELK1 FCN3 RNF44 HTATSF1 SCGB1D2 FGF14 OR1A2 SLC2A4RG SPAG16 DYNC2I1 PLCB4 CD59 CYB5R2 CD8A PCDHB8 ALAS1 TMOD1 STX12 SACM1L CAPN11 CST7 CYP24A1 GATA1 NHLH1 DRC4 IQSEC1 RNASEH2A GOLGA5 HSD11B2 C10orf88 INPP4A FBXO24 UCP3 TYR SLC22A11 CCR6 INS EIF2B3 KLF13 PTMS GTPBP8 POMZP3 PEMT NDUFAF1 COL5A1 DNAJC13 EVI5 MASP1 SIX1 HS2ST1 NPR2 GPR107 CD24 ZFP2 MRPL19 ITGB7 DUS1L FANCF ASB6 TARDBP PMF1 OSBPL11 ALG5 DAPK2 SLCO5A1 STUM PTN APRT UTP11 FGR ABCC10 STAP2 CTH ADORA2A ENSA ZFYVE21 TYMS MAGEF1 CAMTA2 SCEL CD82 GPKOW HSF1 DCTN6 CRYL1 ZNF140 RBX1 P2RX5 TESMIN PEG3 ST7L CBFA2T2 PIK3R2 AZIN1 CCNK SLC12A6 MPL FHOD1 COL3A1 GPBP1L1 KRT5 ZNF142 SNX4 EEF2KMT OR52A1 SLC25A32 CYSLTR2 ISYNA1 LYST UQCRC2 HIC1 PRKDC MME SESN1 CAST FNDC3A LAPTM4A GRHPR TSN PMS2 MEOX1 RTRAF PDE3A USP46 CD5 PGC UTP14A LSM3 CARS1 HSDL2 NFAT5 TPST2 ANAPC13 TCIRG1 RAG2 VRK1 UBP1 C1orf105 DRC8 PKD2L2 ABCC2 SLC16A10 KCTD12 APCS LACTB2 CYP3A5 MYDGF CLTC DLAT CDH11 RAB28 RNF2 SART1 SV2C POU6F2 SACS MYL3 CCR9 FOXJ3 HDAC2 UBE2NL ACSM3 CDC42 EPHA3 POU4F2 LIAS WWP2 WDR70 GOLGA3 SPAST ALOX12B PEX16 NPTX2 ACSBG2 HAND1 WDFY3 MPP2 ZNF267 OGT PDE6H GZMB FRK STAG3 OR1F1 SPN FASLG FADS1 MTTP PLXNA2 POGZ ENTPD1 FXR2 MGMT FHIT PICALM SSBP1 COL1A2 SELL DLL3 SS18L2 MAGEH1 REST DHRS7B SLC25A28 TTC19 FAIM GSS PDGFB RBM14 JAK1 EIF4A2 SUPT5H PTMA AGL CKM ARSB SPTB MED12 AQP9 SLC29A1 EXOC2 ADH1A HMMR PDSS2 NID1 RNF170 GUCA2B MBTPS1 IL1RAPL1 NFRKB ADAMTS12 ULK1 COQ7 TRIP12 TNFRSF10D IMMT DDB1 H2AC17 HOXD10 ATG4B BTG1 DPAGT1 SRC RPS23 PFDN2 SRPK2 MUC13 IER3IP1 KMO PGBD5 PHTF2 CEPT1 RGL2 ZNF117 TAT CDC37L1 TSLIG3A GYS2 BFSP1 NOL3 SHC1 USP12 CLDN17 KSR1 YEATS4 BAG1 DPH2 SGK2 TIMM8A SORBS1 CYP1A2 NRG2 KLK2 DOLPP1 RPL7 HS3ST3A1 SNRPE MAD2L1 FETUB MATN3 AGTR1 WDR19 MDK NPFFR1 HERC3 KLK1 PRB4 AKAP3 HELZ RPL6 MS4A3 OR2H1 CACNA1C KRT12 PFDN4 PFDN5 CD244 SMARCC2 FAM86B1 ZNF222 SH3BP2 CSNK1E FFAR3 PTK2B SUCLG2 MOCOS CFHR5 STX8 SPO11 KCNN3 OFD1 GPRASP1 METTL4 SIRT4 THPO FAM89B VBP1 EPN1 CHMP6 OSBPL9 SLC16A4 APOBEC3A TXN SKIC8 SPATA2 CRHR1 RAB8B IFT54 FKBP10 CETN3 TMEM39B ARL6IP4 TBXT PNPLA4 ADAM21 LAX1 REXO4 ABI1 NXF3 LPGAT1 SGSH GM2A HSD11B1 LYPD1 NDUFA7 FKBP6 HLF TLE4 PAPOLG HTR3A KLRC3 CRELD1 AMOTL2 ZFX TTLL12 TNFRSF25 AGA MAPKBP1 GMEB1 CROCC CTBP2 NR1D2 HMGCL CAD ATXN1 SPINK5 CDC42EP3 CREB5 BCL2L10 SDC1 MS4A1 CCDC22 TCEA2 WDR4 CLEC2D ABCC5 CLDN9 KCNJ13 PPP2R3A OR10J1 EEF2 CKAP4 NOS3 SLCO4A1 SLC23A2 HEBP2 GCLC FBXL4 WT1 ROBO1 EML2 RIN1 CEP290 RRM2 ASB1 YIPF3 CORO2B LILRA6 ARL14 CDX1 ANP32E TXNDC9 ZNF692 CPB1 FUT9 MSTO1 CUZD1 TNFRSF11B S100G GHRH HOXC5 SLC22A3 TAF1C TAOK1 RNF25 RPS11 DUSP4 NUCKS1 ANXA10 SON SORD HOXC8 CNGA1 SUPT7L ACTB NT5C SLC28A3 TPM1 ID4 MMP2 PDHA1 ANKMY2 PSMD14 C1orf115 FH POLR3G CYP4B1 DIAPH1 TCIM HRG TNP2 HECA TMEM14B NSUN5 RAPGEF1 CCNT1 AKAP8 COL5A3 UQCRH CHM KCNA2 METTL5 RBBP7 RAB5A PTPRCAP NDUFS1 COL6A1 CHI3L1 SAMM50 MAPK7 GFRA1 PREB ALDH1A1 RAD51AP1 PTP4A1 C1GALT1 DNAJC1 SULT2B1 BAGE ADIPOR1 POU4F3 RPS28 TOR3A TMEM35A SCMH1 MRPL9 CBLC GTF3C3 NUP54 RO60 DAZL UAP1 IGF1 CSNK2A2 FOXM1 MMRN1 GPAA1 MICAL1 NPBWR2 DYNC1LI1 KLK7 PABPC1 HLA-DRB1 ITIH1 ASMTL RBBP9 ZNF74 DDAH2 KPNA2 SCN4A SCN1A PIGH PPIH DENND1C BCKDHB FRG1 PRH1 SHARPIN STK24 COX6B1 TBX5 ZFP36L1 DDX17 NDUFAB1 POLR2H EGLN1 TXNL1 PHYH SLC38A6 ZNF254 RDH16 ARFRP1 PRKCI WSB2 ANGPT2 LAMC1 SYN2 KCNE2 ERN1 SERPINB2 XCL1 KIF3A CCN5 ZNF350 TCEA1 NADK PDCD10 NRTN DMC1 GAS2L1 PML UQCRB GLT8D1 RYR2 HMGB3 ANXA4 CCDC71 RNF139 NHLRC2 NBEAL1 HMGN3 EFNB2 SAA1 CTBP1 FN3K SMG7 ANKRD11 GATA3 SRPK1 LPL PROP1 CNOT8 UNC13B GGA3 NFKBIA GSK3B MELK GDF2 ACTL7A SLC5A6 EFNA4 ADK IFIT5 HAS2 OAZ3 TIMM8B CEACAM7 PEX7 IFT20 OR2J3 ULK2 TLK1 IGSF1 PCGF1 HLA-DOB EIF5B TPCN1 JRK RELA PARP6 ANKRD7 PARK7 DOC2B JPH2 CFD KPNB1 NARS1 BLVRB RLN1 ABCC6 NRIP2 FKBP2 DGKA CCT6B SLC25A3 MRPS33 LEFTY1 PKLR CTRB2 GTF2H1 MTMR11 COPA ERO1B S100A13 ASPA ALDH1B1 ARMCX6 BCKDHA CTSF SLC30A10 PEX3 ZNF480 NUDT6 GMEB2 RNF24 GALNT1 CAPZA1 PCDHGA1 BCL2L11 NDUFA5 DUS4L AVEN ANKRD49 ACTR3 BLTP2 ELMO1 KLHL24 MAT1A RAD21 TNFAIP1 KIR3DL1 ADSS2 PPCDC RPL23 USP29 MTHFR SEC24C MATN1 POLDIP3 PLA1A HIVEP2 SCN11A IMPA1 EHMT2 CEACAM8 CTSO AKR1C1 MDC1 TNS3 EIF1AX CRABP2 MSH4 ADAMDEC1 NAPG AKT2 RPL27A KHDC4 ERGIC2 CD3G CLIC4 CHMP2B DPM1 HSF2 DDX11 PITX3 STARD5 NECTIN1 PRDM14 GLRA1 ECHDC1 FLII SDHC NPHP4 RRN3 COL8A1 CA14 GRB2 ARSD PTPN18 TMCC2 RSAD1 VPS4B SLC22A7 SLC25A13 FZD4 ZNF35 RABGGTB ACIN1 MON1B CD226 FBXW12 CA5B NSD1 COPE DSC2 PPP2CB NDUFB3 TMED9 LSM5 SSPN EAF2 WNT4 GNL2 ATP6V0A4 VHL ZNF226 OR2W1 PHKA2 PRKCH ETFB IFNA17 RPA2 ARPC1A CBFA2T3 VRK3 AAMP POU5F1 NCBP2 NUP188 EP400 TEX13A SLC7A6 ENPP1 TNFAIP2 CCT4 BMAL1 ADCY3 RBM34 MRPL15 ANKS1A GRIK3 RARG RFPL3
Column: Table3.xlsx-diff-Supplementary_Table_3_The_DEGs_of_the_merged_brain_RNA_profile

Genes (781): LSM5 COPE GCLC DNAJC10 RRM1 STATH MAT1A RPL26L1 CYP51A1 AGA MRPL13 LSM1 SUB1 AKAP3 TSLIG3A RBBP7 SLC6A3 HDAC2 SIGLEC6 MPO BRD9 SUPV3L1 SRPK2 ZNF267 THPO FUT8 ST7L KIR2DL3 CSNK1E YEATS4 TMED3 MAGEH1 AADAC APOBEC3C ZNF638 RPL10 CNOT8 EEF2KMT CTSF DMAC2L BST2 FERRY3 SPN ZNF440 COX6B1 RBBP9 SLC25A13 SLC22A11 ERCC2 PRKDC MAGEF1 RBM7 RO60 NDUFAF1 CCDC71 CLPX NOL3 PTGES3 FOXM1 CLIC4 ITIH1 SULT1A2 RBM3 FADS1 POLR3F JPH2 ID4 MPPE1 MRPS22 CPT2 VCP SAMM50 ZNF226 ITGB7 CABP2 SMPD1 FKBP2 ASPM NDUFB3 FETUB GTF2H1 CNGA1 CYRIB TRAPPC6A ST13 AZU1 HSDL2 IMMT DPH2 FAH YIPF2 TYMS GSTZ1 RAB13 SEC61G KHDRBS1 GLRA1 BTNL2 SNRPF ACTR3 MPPED1 ZFP36L1 NXF3 HACL2 ACTR6 E2F1 H2AC17 RAD51AP1 U2AF1 ARMCX6 RDH16 MRPL15 UBE2V2 RSPH14 BLVRB BTAF1 CAPN9 ATP2C1 SKIC8 MGMT COPS7A POT1 TIMM13 POLR2K MGAT4C SLC16A6 GLRX2 TSPAN15 MDK ASPA RTRAF FKBP10 RBKS DUS4L EIF5B CREB5 IRX4 DUSP4 SCG3 CEACAM7 TXNL1 SHARPIN SMARCA1 MRPL9 RPS28 EVI5 UTP11 PEX3 TCEA2 NARS1 G6PC3 KIF3A IL1RAPL1 MASP1 LRRFIP2 HAS2 XRCC4 SLC18A2 KLRC3 PMS2 CTSH ULK2 PSMA3 COG5 OAZ2 CIRBP KRT5 COPS8 KATNA1 ARL6IP4 COPS2 MPP2 TRPM6 ZNF254 CLDN17 CCNJ NDUFAB1 KLHL24 SHLD2 MCM4 PHTF2 HAND1 DDX25 ACSM3 CDC25C SGK2 RAB28 LDHB IGSF1 FFAR3 ZNF480 TCEA1 NDUFA7 KLRC1 CTSO PTPRG NDUFS4 OR10J1 DBF4B C6orf120 SGSH TM9SF2 UAP1 MAGI2 CCL8 NOVA1 CCN5 RPL14 DLK1 CLNS1A ZNF652 STAG3 SNAPC5 ECHDC1 ERN1 CAPZA1 SPAG16 PICALM HSD11B1 XPA SH2D3A TCIM EML2 C3orf18 ELAC1 KIR3DL1 PRH1 OSBPL11 VTI1B BRIP1 TMED9 FOXJ3 MAD2L1 COPZ2 FDPS EAF2 TRIM2 HMMR COX7B CYB5R2 AMOTL2 C10orf88 CZIB FRK TRIP12 IVD UNG SACM1L EGLN3 RNF25 PAPPA MRPL19 ACAT1 PSMB6 PDHA1 GATA3 RAG2 ENPP1 ELOC UQCRC2 NIPSNAP2 DDOST PRPS1 ZCCHC10 REEP2 NT5C DOLPP1 RPSA ZNF350 FAIM METRN SLC38A6 CCL1 HLA-DRB1 PSMD8 TBC1D22A ZNF302 COQ7 RAG1 HEBP2 WASHC4 EIF2S1 CARS1 COL9A1 PFDN4 GRHPR VPS4B ELF3 SMPX NOC3L METTL2B MTMR6 HOXC5 FN3K XRCC6 WDR3 ETFB UQCRB TXN OR7A17 ADGRE1 SLC30A10 CTRC PLA2G1B USP9X RPL39L RAB1A SGTA ZFP2 RECQL PTMA RNF14 METTL5 DDB1 HIVEP2 PCDHB8 VRK1 GOLGA5 FH FAM86B1 MAGOH POLR1F PLCB4 RSU1 RAP1B MSRB2 MRPS7 RNF128 GYG2 OSBPL9 KLHL27 CA5B RPL27A LRP6 CCDC22 SLC25A28 SLC12A6 NRG1 SLC23A2 BORCS6 ACAD8 MINPP1 USP20 DNPEP UBE2Z KIF13A OR2W1 RAB8B SMARCA5 SRP72 NUDT2 PPIH SPP2 SNRPE CAST RNASEH2A VBP1 NUP54 ROBO1 SLC25A32 WWP2 MCTS1 GET1 FIS1 FXR2 FBXW12 GATA1 EIF2B3 FIBP HSF2 ALDH1A1 SLC31A1 GOLT1B NRTN MOCOS SLC18A1 AGTR1 RPL7 RIOX2 YIPF3 PSG5 PDZRN4 TSR1 SPCS1 UROD CRYL1 HMGCL ADK MSTO1 CINP EIF1AX DNTTIP2 DPM1 DCUN1D4 CCT6B APRT PNPLA4 SSR3 SUCLG2 GSS BFSP1 TAX1BP1 LPGAT1 RABGAP1L SACS SAR1A IDI1 CGRRF1 MRPL4 CEP290 RBP1 PPIE S100A13 RAB5A FBXO4 SNRPD1 APCS LAPTM4A APOBEC1 MDH2 NFYB CD164 PTBP2 FNDC3A AAMP MRPS28 NUCKS1 MATN1 CHMP2B ERGIC2 RFXANK XCL1 GMPR2 SLC28A3 SSX1 ZDHHC6 GPR107 TNC LUZP2 CREM KLHDC4 GPR143 ROPN1B ALG5 CCN1 ANAPC13 PTGDS IFT54 ITM2A CLGN ZNF606 CTH CYB5R1 KCNE2 MIS12 PCDH9 BAG1 NDUFS2 PREB TMEM35A MSH2 SPAST PIPOX BCHE PRKRA PIGH OAZ3 NXT2 NDUFV1 FHIT MTNR1B ZFYVE21 PDCD10 CEP57 PDE6H SORD PPCS DNAJC1 DRD4 BCKDHA RAP2C POU4F3 KPNA2 LACTB2 PGC GNB5 LAX1 ADSS2 ZCWPW1 SH3BP2 PEBP1 NR4A2 TSN PFDN5 APH1B ADGRL3 LYPD1 SDHC EPM2A ANP32E DENND10 LSM3 HAT1 LSM6 APOBEC3A CDC37L1 CAMLG SLC25A10 GNL2 DHRS7B HCFC2 NID2 CSH1 DLAT MTDH PGGT1B NCBP2 MYDGF IBTK IER3IP1 SPRR2B ZNF443 NKX2-8 PDCL3 MBNL2 ADAM23 GZMB MRPS33 TFB1M BUB1 SAA1 AVEN CRYZL1 WDR70 BZW1 TMEM14B RPA2 NUCB2 DMXL1 GTF3C3 CKAP4 EPHX2 DYNC1LI1 PSMD13 RRN3 CDX2 CEP15 ATP6V0A4 MYL1 ABI1 ZNF140 NOTCH2NLA FRG1 TTC19 PTP4A1 CD55 KCNN3 CPB1 GALNT1 ZNF222 BCAS2 UFC1 POMZP3 VIL1 CLEC2D ODR4 PEMT DDB2 WNT4 ASTE1 ITGAE FANCF IFIT5 GFRA1 BPGM GRIK3 MPG DAPK2 USP12 RBX1 ASMTL AMMECR1 DRC8 CCR6 HECA SLC49A3 CHMP6 ALPK3 PHF3 MPL DDAH2 CEACAM8 POFUT1 YES1 CUEDC2 PPP2R3A ENSA PEX16 SGCD TM2D1 ASB1 GNAI1 AGTPBP1 CD2BP2 ARSB CDC5L EBP ATP6V1G1 PPA2 SLC25A3 PEX10 HMGB2 SDC1 MDC1 HMGN3 ARNT HOXD10 PYCR3 PRPF18 TIMM8A SSPN IL10 PQBP1 SV2C ARSD SNTG2 NDUFA5 DPEP3 TNPO1 PLAA PDE6D AZIN1 RNF2 NECTIN1 CA14 IL12B CDC42 NMD3 PCNA PJA2 RPA3 PFDN2 STX7 STRAP TUBGCP5 RPS11 PITX3 PEX7 GTPBP8 HSD17B8 RBM34 AGL PDSS2 DLD TBCA SSBP1 ASRGL1 PMF1 MTTP GPRASP1 MS4A3 STX12 DENND2A SFTPD RNF170 MTR ANKMY2 ADD3 PTPRF AKAP1 SEC63 RPL23 SCN4A HMX1 DLL3 TOR3A BLMH CETN3 LRRC47 GPAA1 GPKOW DIABLO PSMC5 MAGED2 IMPA1 CFHR5 GFUS ARFRP1 ANXA4 DCTN6 FBXO24 PMS1 RABGGTB BLVRA FUT9 PTN DDX4 CHMP2A POLR3G HMGB3 PHYH YIPF5 ZNF430 NAP1L4 GLT8D1 GM2A CES2 STX8 NLE1 HLA-DOB DCTN4 OFD1 SNX4 CDX1 NMB PSMD4 STUM WSB2 TIMM8B NLK SPMAP2 CLC ANAPC10 ALAS1 CCS UQCRH KCNG2 ALDH1B1 BCKDHB KPNB1 ABCE1 NUDT6 TST CHML ACTL7A DHX8 HTATSF1 CLTC PRKACA IGF1 MYL3 MELK CD82 TLK1 PTK7 RNF139 TXNDC9 ALMS1 ME2 CLEC3B IFT74 C1GALT1 PRKCI PSMD14 NDOR1 LIFR SCN11A POLI JAKMIP2 GTF2F2 SCN3A LIAS HS2ST1 RAB33B DDHD2 PSIP1 RRM2 DMC1 SMG6 PYGB ARMC1 MATN3 EXOC1 SPO11 ADAMTS12 PAWR POU3F2 CDH11 SYNCRIP SCGB1D2 DSC2
Column: Table3.xlsx-down-regulated-id

Genes (689): C1orf115 TP73 NAGPA PLXNA2 MUS81 GGA3 IFT20 PBOV1 OMP ZNF692 GRB2 PARP6 AP1G2 EPHA3 UBE2NL BCL2L10 SPATA2 GDF2 CFD GYS2 TBXT FBXO28 SON COL5A3 KLKB1 PELI1 CDC42SE1 FKBP6 PROP1 NHLH1 PTMS FUT7 CBX6 IQSEC1 PPARG ALG8 CCDC198 GAST EHMT2 EP400 CEP76 MARK2 CUL7 RANBP10 SBNO1 CXCL6 SMG7 CCT4 ARPC1A TCF7 STARD5 ELAVL1 INVS SMAD7 TESMIN COPA NFKBIA BTG1 HELZ IRF5 INCENP ZNF35 IFNA17 CLDN9 CSNK1G1 NPFFR1 IRF2 TAS2R4 KLK7 CRABP2 DRP2 CD244 CAMTA2 HSF1 ABCC2 PTPRCAP PHF1 FOXC1 CAMK4 DDX11 TP53BP1 ADAMTSL2 PTGES DAZL RGL2 TNFAIP1 LPL RERE RBM19 HSD11B2 CTRB2 CTBP1 ERO1B PTPN18 KSR1 MAGEA11 EFNA4 ADM2 PSD4 SSH1 MPZ PHKA2 COL4A2 NPTX2 PPARD MBNL1 RPS23 SERPIND1 MLANA DVL1 FHOD1 MFAP3 LSP1 TNFRSF25 IFRD2 PDE3A SEMA4G FAM89B MRPL34 NSUN5 HECW1 LILRB2 RASSF8 OGT LAMC1 ANKRD11 CD5 GCKR GSTA1 SRY PPP2CB FGD2 RFPL3 DENND1C GREM2 TYR ZNF710 TNP2 ARHGEF7 KMO SEC24C SPIN1 SIX3 RELA POLR2H SMR3A F2RL3 MYO15A SLC16A4 CDC25B SERPINB2 FIP1L1 BLTP2 BBS1 MED12 ADRA1D HYAL3 INS CHM HOXC8 CEMIP2 GUCA2A MLLT1 TRIM52 CKM RSAD1 TLE4 NGRN UBAP1 BMAL1 SPRY4 SLCO4A1 COL6A1 LILRA6 EIF4A2 MYBPH SLCO5A1 ACR CD24 PTK2B DPP6 MBTPS1 ARHGEF15 MGAT1 PDCD1 NRG2 ITGA10 CD226 RBM14 GMEB1 SMARCC2 KLRG1 HLF JOSD1 METTL4 TNFRSF17 CEACAM4 KL DCP1A REXO4 PANK4 SLC5A3 SGCG RAD21 MICAL1 ATG4B PEG3 ANKRD49 CEBPG NPHP4 HLA-DQB1 GTF3A SLC35D1 HOXB1 NDUFS1 MTAP TMOD3 TEX13A DRC4 PLAGL2 CGGBP1 RIN1 ACTB GUCY1A2 LSAMP ADAMDEC1 TREM1 PABPC1 SPTB COL3A1 MAN2C1 NPAS2 FCN3 PIK3R2 TPM1 KLHL18 RARG USP29 MEP1A MLLT10 ANXA10 SLC7A6 OR1A2 KHDC4 RASAL2 ASB6 CREB3L1 CEBPE AKAP8 CABIN1 USH2A HACD3 NSD1 PAPOLG MPDZ HRH2 SLIT3 RNF44 ANGPTL3 KCTD12 RBM4B SOS1 JAK1 COL21A1 TARDBP DUS1L INPP4A ANKS1A SMAD1 ELMO1 CAD GPBP1L1 HOXA7 SLC16A10 TEF EPS8L3 MYL4 MYH9 HOOK2 FOSL1 PASK ACIN1 KCNA1 SLC2A4RG TMOD1 DDX17 PCDHGA1 TAS2R1 ABCC5 MAPK13 DOC2B CSNK2A2 CEP250 CYSLTR2 CRHR2 MAPKBP1 TESC NTRK3 CACNA1C AKR1C1 PKLR LNPEP MMP2 CRYBB3 ATXN1 POU6F2 UCP3 CYP7B1 PML WT1 OR2H1 CROCC MORC2 SMTN CTSW PDCD6IP MEF2C HERC3 TPST2 ALS2CL GGA2 DUSP1 KCNA2 CYP24A1 NPTX1 HRG UTRN RYR2 POLR1G FAT2 NCOA1 TMEM39B MAPK7 ADH1A EXOC2 GNB3 NUP188 ADAM21 WDR4 LSM14B SART1 TMPO DGKA VRK3 AQP9 KIR2DL5A MC4R ACSBG2 NOS3 ADORA2A CAPN11 DIDO1 MME RASGRP2 ISYNA1 SLC29A2 CEL GAS2L1 ZNF384 PRKD3 CD8A HERC1 SORBS1 H1-6 DTX3 IDH3A FASLG ASB9 TNS3 H2BC5 CDC40 PACRG PTCD2 UGCG RAF1 CYP4B1 CD3G UBASH3A TAS2R16 ADRA2C MTMR11 SESN1 LAMA5 SLC39A4 PARD6B AOAH ALOX12B ASXL1 NFRKB MIA2 ZMYM3 ADCY9 LEMD3 ZBTB39 NFAT5 PCDH1 CBFA2T2 PPEF2 MKNK1 CD1D HYAL2 SELL CELSR2 EIF2B1 NR6A1 COL5A1 CYP3A5 MUC13 NXF1 DNAJC13 FRAT2 SCN1A DPAGT1 SUPT5H ANKRD7 BRD4 IL21 LYST FGR UTP14A FLOT1 CABYR OTC GTF3C1 TNFRSF11B WDFY3 CNNM1 TRRAP CST7 ATP8A2 EGLN1 RUFY1 PLXDC1 NPR2 SLC13A1 TBC1D4 TGFBRAP1 AKAP10 LIG3 ODF2 ATOH1 IL23A PLA2G2E C1orf105 CCNT1 EXTL3 ZNF74 PARP16 ASH1L P2RX5 CYP1A2 DHX16 SLC22A3 HS6ST1 RAPGEF1 ZNF444 RALGPS2 KIAA0753 MYH7 ZNF609 RARRES1 SLC25A37 NHLRC2 IL11 S100G GHRH VPS13D COL1A2 LMAN2L NRIP2 EVPL MAPK4 CCNK ATP9A GNL3L ALDH3A2 SIX1 NPBWR2 DPYS ELK1 PDGFB PLA1A MKI67 CBLC NAPG POLG NARF GPX5 CD59 ADAMTS13 CCR9 LDHA STARD8 CAVIN3 DVL2 TAT DYNC2I1 FZD4 RLN1 OR1F1 DSC1 TBCD SEC14L1 C11orf16 ACTN1 OR2J3 BAGE BTN1A1 TMEM43 USP46 UBQLN4 GLS STAP2 C4BPB B3GNT3 ZNF142 IL10RA DDX54 PSORS1C2 ATP10D PRNP CRHR1 PGBD5 HIC1 RPAP1 SORBS2 ULK1 KLK1 CEPT1 ALDH1A2 NUDT9 SRPK1 COL8A1 MMRN1 GOLGA3 EFNB2 GUCA2B PARK7 RAB11FIP3 CIC EPN1 CHI3L1 KPNA6 VHL TAF1C BMP1 POLDIP3 SLC5A6 TMCC2 OR52A1 ZNF571 ABCC6 CBFA2T3 UNC13B KRT12 PHC1 XKR8 PRKCH GSK3B IMPDH1 PRF1 HTR3A ZNF117 SLC16A7 CALCOCO1 SPINK5 MEIS2 POU5F1 MTHFR TGM2 MTMR12 RNF24 RCN3 CDC42EP3 PILRA GJA8 MON1B EPOR FGF14 POGZ HMG20B CORO2B SLC29A1 IQSEC2 PRB4 ENTPD1 POU4F2 TNFAIP2 BCL2L11 KCNJ13 SCEL CLCN1 NBEAL1 CUZD1 TBX5 KLF13 TCIRG1 NCOR1 MCTP1 ITGAX SPAG5 GMEB2 PKD2L2 CALM1 DIAPH1 ARL14 NR1D2 ZBTB40 SCMH1 EEF2 NID1 TAOK1 IL1RAPL2 SULT2B1 MSH4 WDR19 HERPUD1 SRC IGFBP5 PRDM14 HS3ST3A1 LEF1 SS18L2 NPY1R CRELD1 VIPR1 CLCN7 AMIGO2 GPR32 ADCY3 AKT2 TTLL12 REST TLN1 ADIPOR1 TOR1B KLK2 ZFX PCGF1 NONO IPO8 SYN2 RAB27A TNFRSF10D STK24 RPL5 UBP1 CNOT2 HOXA2 GPR137 SLC22A7 RPL6 FBXL4 NOVA2 SIRT4 GHSR GNB1 KLK12 FKBP1A MEOX1 TPCN1 JRK ANGPT2 MS4A1 TLE1 F11R MC2R ARHGAP10 H2AC14 SDAD1 KIR2DS4 YY1 PPCDC SLC12A3 FLII ATR REPIN1 SARM1 SHC1 SETDB1 FTCD CTBP2 PCDHGC3 NADK ACTN2 ABCC10 LEFTY1 MYO1C SUPT7L
Column: Table3.xlsx-up-regulated-id

Genes (11): TYR CCS SLC25A3 ULK2 GLS ULK1 PDHA1 DLD CCL8 LIAS DLAT
Column: Table7.xlsx-logistic_result-Table_S7_Results_of_one-way_logistic_regression_analysis_of_the_expression_profiles_of_DECuAGs

Genes (32): IGF1 C3 LGALS9 TGFB2 GZMA PSAP FGF1 TGFA SEMA3D SEMA3B GRN PDGFB NRG3 NRG1 FGF2 PTN WNT5A NRG4 CX3CL1 VEGFA PDGFC BMP7 TGFB1 ANGPTL4 NAMPT SPP1 GAS6 FGF9 SEMA3C NRG2 ANGPT2 WNT2B
Column: Table12.xlsx-COMM02_Comm_network-Unnamed_2

Genes (32): PARD3 SDC2 CDH5 FZD3 FGFR1 CD44 NUCLEOLIN FGFR2 ERBB4 EGFR CX3CR1 PDGFRA TEK PTPRC SDC4 AXL INSR SORT1 ALK HAVCR2 PTPRZ1 SDC3 C3AR1 FGFR3 FLT1 PDGFRB IGF1R MERTK CDH11 GPR37L1 TYRO3 GPR37
Column: Table12.xlsx-COMM02_Comm_network-Unnamed_3

Genes (35): VEGFB WNT5A GZMA NAMPT PDGFB ANGPTL4 TGFA NRG2 FGF2 GRN PSAP SEMA3B CX3CL1 SEMA3D ANGPT2 PDGFA SEMA3C NRG4 FGF1 BMP7 WNT2B LGALS9 C3 NRG3 NRG1 SPP1 PTN IL16 TGFB1 SEMA3E TGFB2 GAS6 PDGFC FGF9 VEGFA
Column: Table13.xlsx-COMM02_Comm_network-Unnamed_2

Genes (35): CDH11 ERBB4 PDGFRB FGFR2 INSR FGFR3 SDC2 PDGFRA ERBB3 SDC4 PTPRC FZD3 NUCLEOLIN FGFR1 GPR37L1 CD4 PLXND1 CX3CR1 AXL HAVCR2 FLT1 PARD3 CD44 SDC3 CDH5 PTPRZ1 TYRO3 TEK MERTK F2R EGFR GPR37 C3AR1 ALK SORT1
Column: Table13.xlsx-COMM02_Comm_network-Unnamed_3

Paper: PMC13623572
